Paper: PMC12709696
Gene lists read by software from the paper's tables and supplementary files (Rummagene). Names were converted to human gene symbols, whatever the organism studied; row order is not kept.

Column: 12967_2025_7431_MOESM1_ESM.docx-0-Marker
Genes (7): CD4, IL7R, CD8A, PTPRC, NCAM1, CD19, FOXP3
